Paper: PMC10107856 (part 2 of 3)
Source: Rummagene, which extracts columns of genes from supplementary tables. Genes are given as human symbols even where the study used another organism, and not in the table's order.

Column: PATH-259-318-s002.xlsx-2859_genes_exclusive_Olap_Hypox-2859_elements_included_exclusively_in_Olaparib_Hypoxia
Genes (2094): ABCA2, EXOG, RC3H1, METAP1, RGMB, PROX1, BBS12, FNBP1L, UBE2B, CXorf38, TIMM8B, CLCN7, PITPNM1, CEP83, ASAP3, NOX4, NUDCD1, ZNF362, CMTM3, FBXO45, CHCHD3, LITAF, SPRED1, COG8, RFC2, DDX27, GOLGA7B, PTPRS, IDH1, MINPP1, ZSCAN30, ELAPOR2, PCDHA1, INTS12, CYB5R2, ELAPOR1, MEX3C, EIF2B1, CHD1, ZNF428, ICMT, ZNF485, CD47, ZBED2, SUSD6, GEMIN6, METTL16, SAE1, EWSR1, MECR, MRM3, APBB1, TRAPPC4, ENKUR, TBXA2R, UBFD1, P2RY2, SEH1L, SF3A1, LTA4H, PPP6C, TMEM63B, CCSAP, PPM1G, ZFPM1, BORCS6, ANKRD28, EEIG2, SLC35D2, ZFYVE28, PARP1, PALB2, ILF2, EARS2, LMNA, CLPTM1L, TRIM27, AKAP9, TUBAL3, DBP, SLC27A6, GPR137, CTNNAL1, PLEKHA8, CCDC122, NOPCHAP1, SIPA1L2, ALDH1B1, LYPD3, LARS1, LBX1, VPS35L, SSRP1, ANKRD35, GAB2, RRAGD, GNAO1, PELP1, SQSTM1, RDH10, DNAJC16, KARS1, STAG1, LSM6, TIMM17B, INKA2, GPR155, CDIPT, LETM1, NEDD9, OTUD4, HNRNPD, PATL1, KCNJ4, WDR81, TMOD2, TAF12, TEKTIP1, TRAM2, CAVIN3, CDK2, PLEKHO1, CCT8, ILKAP, TOGARAM1, TRAF3, AVEN, USP9X, TNRC18, SCNM1, RNF213, ZNF507, PAIP2, TAF9, SOAT2, CCDC90B, TP53INP2, DDX19A, RFPL4AL1, KDM7A, DSN1, UBE2H, CRIP2, ABCA5, NSMCE4A, THUMPD3, RPL7A, MRPS2, BNIP1, FUCA1, TOLLIP, TATDN3, SYCP2L, CEBPZ, ACTR3B, GTF2A2, INAFM2, SPOUT1, ZBED3, THAP8, NHSL3, CD276, RPUSD4, ITGA3, POLR3K, HES2, AXL, SNAI2, MAP1B, EXOSC7, IRF3, MMP23B, RAB11B, SPATA33, LURAP1L, SNU13, TAP1, ATP8B3, MAPKAPK5, QSOX2, RPL7L1, SYNJ1, DOCK11, CHST2, MGST3, SLC2A12, CCT7, TRIM26, TOMM70, ZFP14, PRPF40A, HCFC2, ERLIN2, TMPO, RAPGEF4, NRDE2, TPM3, HSD17B2, SDE2, CYTH2, RNF170, PPP1R18, HELZ2, WBP1L, DESI2, ANKRD11, BCS1L, RARS2, OTUD5, CDK4, IER5, SGK3, POLR3B, UBA2, FBRS, FRYL, UTP6, TSPAN31, C1orf198, STIP1, SOX13, FAM90A1, MARS2, DDX39A, SOHLH2, COPRS, DHX9, TUBB, AHDC1, RAG1, NDUFS3, SPDYE2, RAPGEFL1, PCDHA7, PLCB3, NACC2, PLCD1, OSBPL11, FAM20B, IRF2BPL, UBE2W, CCT3, OAS1, WDTC1, SH3BP5, TMEM25, JMJD4, ADSL, ERMARD, LMNB1, RTL1, MAP1S, TSPYL1, CCDC148, DGKG, FRMD4A, AGK, COPS4, TASOR2, POLR1H, GFPT1, LZTS3, CHST1, OBSCN, SLC30A4, DHX30, SERHL2, TSPAN12, TACR2, WDR75, KLHL28, STXBP3, SIGMAR1, NKRF, OXCT1, SPAG17, TMEM250, RWDD4, HSH2D, RNF122, FAM86B1, IGFBP1, LIMK2, GNPTAB, MAP1LC3B, RASA1, FBXO15, IER5L, EZR, ASB13, DCTPP1, TMEM150A, DNASE1, PCNX1, PEX12, TMEM168, LMCD1, POLR1C, CYCS, KIAA1549, SIPA1, POLD2, HESX1, PLCH2, ANAPC1, ARL4C, RERE, RNFT1, ENG, PHC2, FAXDC2, RELL2, OAS2, IGSF22, SCMH1, ATG3, RLIG1, BRI3, PANX2, H2BC21, MYO6, PKMYT1, JADE2, LPIN2, TUBA1C, JAM2, CHD9, MYB, LGALS8, BRSK1, STOML2, CD82, CYTH1, CD163L1, PCNX2, SMPD1, PRELID1, FOXF1, SLC2A13, UBQLN1, ASNSD1, CCDC73, TYMP, KLF12, IRS1, OVOL2, TMEM204, TXLNG, FIG4, DRGX, TRPC3, GPR161, AFG3L2, MIF, MTHFD2, LACC1, ATP10D, ZBTB22, ADD3, PLPPR2, TGFBRAP1, INTS7, PSMC2, IRF2BP1, PHYHIPL, CSE1L, NFYB, DNASE2, NT5C3A, RAD51AP1, C14orf39, PLEKHG4B, ADAMTS7, FAM13B, LRRC59, RNF138, SDHD, C1QBP, RB1CC1, TOE1, CEP63, HM13, ZNF771, TAF1D, MBD2, GLUD1, NUP88, SLC25A28, VPS4B, SLC35E4, FYN, EFL1, ACYP2, CHCHD4, C9orf43, WDR77, CDC42BPA, TLL2, SLC25A1, SRPK1, MIX23, TMEM184B, RASEF, TRAPPC5, MCCC2, APOBEC3H, PRKAR2A, KRT4, TRPV3, TPK1, RNASEL, SCML2, IKBIP, GPR137B, MRPL17, AHNAK, IGSF10, NSD2, SLC25A33, ZFHX2, RHEBL1, RCBTB2, NACA, ZNHIT3, CORO1B, CPTP, AMT, SLC35F5, ENTPD1, SUPT16H, CSRP2, NCOA2, TTC1, CLEC4A, ZSCAN20, PGAM2, TRIM44, RPP40, PCDHAC1, RBFA, HMBOX1, APPBP2, VARS1, RNF217, ADAT2, IGSF8, SMARCA4, RFX3, TIMM21, ING3, PTCD3, METTL2B, TBL3, CEBPG, MSX1, POGK, MLC1, SRPRB, C1QTNF1, SUSD4, DNAI3, TCEAL1, PSMA6, TMEM177, MBOAT2, ZBTB9, SDHAF3, NUP160, TAP2, LIMD2, JUNB, GINS1, FOXO4, MAPKAPK3, SCX, CWF19L1, ATP1B1, TAF7L, SCN3B, TGS1, ATP5MC3, ILF3, PGGT1B, LSM12, EXO1, PIGN, C1RL, GBP2, CBARP, NUP188, MMD, TMEM163, SLC35E2B, PGLS, H2AC7, CDT1, LRIG3, APOLD1, TNFRSF19, TIMCC, ZBTB41, TRIM62, GLOD4, DUS1L, TVP23A, FLYWCH1, RPL4, LANCL2, EEIG1, SPRYD3, SAAL1, NYAP1, SASH1, HSPA8, SARS2, NCAPH2, TOPBP1, H4C15, MYO18A, GUF1, MYLK4, MISO1, PSMD12, KCNMB4, RAB13, DLGAP4, GCNA, BCORL1, ATP6AP2, ALG1, EHBP1L1, SPHK2, METTL25, IRAK4, FANCA, NTMT1, HEG1, VRK2, EPB41L1, RAD51D, LMNTD2, CYREN, PRPF6, STARD10, DGKQ, CAMK2N1, BNC1, APLP2, FBXL18, DLC1, SH3KBP1, LPA, SOS2, RBM47, CPSF4, FBXO4, SERBP1, MND1, LYRM4, TSKU, P2RY6, GGN, NUBP1, USP11, PDRG1, SMYD5, BAMBI, GNA15, TMF1, GINS3, PHB1, TSPAN2, MFSD12, C1QL1, SKI, MSH2, THOC1, NPC2, ZCCHC24, PSMD13, MPG, ACVRL1, WDR35, EXOSC1, CYB5R5, HTR7, NAGK, GPX4, MTA2, LRPPRC, HADH, VWCE, NDUFV2, NOC3L, ZNF772, F12, LMBRD1, IQCJ-SCHIP1, RSPH9, ACVR1C, ACSM4, SAP30L, NVL, TGFBR1, TNK2, CSF1, CAPG, PRAG1, HACD3, HACD4, HS3ST1, NOTCH1, BRPF1, MED27, MPST, RNF146, SETSIP, BARD1, PRDM4, CCT2, H2BC12, ARHGAP22, TAF4B, CYBA, CLBA1, OSGIN1, LRP8, CFAP20, CHPF2, G0S2, FTSJ3, EIF2B5, STARD7, DNMBP, SPOCK1, SLC7A1, SEMA6C, ARSA, CRACR2A, SLC44A5, CCDC102A, CEP85L, SRPX2, CFB, TCP1, SMARCA1, KATNAL2, MAL2, MIPEP, CCDC43, DDX39B, FBN2, SEZ6L2, TRDMT1, NCOA3, HAUS2, API5, NPTXR, ARRDC1, ANP32B, TMEM209, HBA2, BTN2A2, JOSD2, INO80, ZNF232, CDS2, FBXO22, GK5, SALL4, TIPE1, ZNF575, HOMER3, UAP1, CEP78, SLITRK6, TRAPPC13, FAM168B, SRR, IPO5, RBM25, RHBDF1, LDHAL6A, PAICS, IL15, ZNF581, UQCRC2, REPS2, LSM2, FOXO1, ALX3, EED, EFNA4, CDKN1C, HLF, ELK3, DENND6B, FAM13C, NEU3, DDT, TMC8, TBCK, AASS, UBE2T, ANXA6, YAE1, NPAS1, IMPDH2, CYB5D2, NEK11, KDM4A, TNFRSF6B, IL6R, SLC16A2, SHANK1, TEPSIN, MBNL3, YARS1, IPPK, PCDH12, EIF5A, RAB20, FAM111B, SEMA4C, EMC8, APOL3, DAPK3, SHISAL1, URB1, POLR1F, ACTL6A, TREX2, CDK19, RAC2, PCDHA10, RFPL4A, APIP, TIGD5, MTHFD1, GRAP2, CHRNA5, CCR10, RTN1, H4C14, MARCHF2, MED8, CXXC5, OSBPL2, CCT6B, RMI1, SERAC1, POU2F2, DEAF1, FZD1, MAP1A, TEF, KIF21B, C16orf86, SIDT2, RFX1, AKNAD1, GNG11, FOSL1, CCDC188, HSD17B6, PPA2, L2HGDH, MRC2, RARS1, PDK3, HGSNAT, JAK1, SKIC8, PLA2G6, HMCN1, RPRD1B, RAD1, SETMAR, HECTD4, PREX1, VNN1, HOMER1, RCC1, ADHFE1, CNEP1R1, ORC5, TPRG1L, CHPF, CHD6, BBS2, BCL3, TMBIM1, BHLHE41, KIAA0930, NOL12, EVA1B, CPSF3, DMPK, TTI2, ANKRD34A, NIT2, UTP14A, NNMT, TBC1D8, PCED1B, USP15, NPM3, FAM43A, OS9, IFT81, PIK3CA, DDX47, DUSP19, RAE1, OBI1, CYP27B1, TSEN54, MRPL54, NCF2, ARID4A, COL6A2, TMEM200B, HIPK2, PHF1, TAF5L, PDPN, AK2, BRD10, SLC75A1, ARHGAP18, MCRS1, PPP1R3F, PSMA3, SCLY, EXOSC3, CLEC18C, RABAC1, SFMBT1, GTF2H2C, PPFIA4, MTRR, JAG2, MICAL1, SEMA3D, MRPL37, CS, TACSTD2, NDUFA9, FOXRED1, AKR1C4, MFSD2B, SFXN2, FLAD1, CAPSL, GPA33, SUZ12, PC, TMEM50B, LIG1, CCNDBP1, UBR7, LOC102724594, HERPUD2, RBM19, TMED8, FBN1, TCF4, DMAC1, MT1B, HBB, CDC23, BUD13, PHOSPHO1, MYORG, CDC123, MACF1, HOXB4, RPA1, ARSJ, SAMD14, ARL4D, IFIH1, LAMA2, FXN, ING5, UCHL3, PABPC4, DLX4, MCM9, ABCD1, PDGFA, CDKL5, PM20D2, DRG1, ATP13A2, H2BC9, WDR27, ENOX2, RAD54L, SLC2A6, DNAJC11, RHPN1, PML, SCAMP1, RAB3D, CCHCR1, STRBP, PSMD8, KLHDC7A, CGN, XPO6, FAM168A, CCNE2, GART, PDCL3, IRGQ, DNAJA3, ALPK1, SNRPB, SSB, FTH1, EVI5, KRT78, PEMT, UBTD1, S100A11, PCMTD2, LPAR2, IGFBP6, CLEC3B, TRIM69, APOL2, DUSP3, SRXN1, STEAP1, ATIC, ZNF587B, NUP98, SLC25A13, DDX46, SRM, BAG1, RAN, RRP36, ATRIP, CLN6, EEF2KMT, C1orf167, SLC1A1, ZBED6, EXOSC10, ZBTB4, CINP, PLEKHF1, RNF182, DDX56, MIA2, HTATSF1, TANGO6, FASTKD4, DNASE1L2, CCT4, PCDHA2, RAD23A, RAP2B, CTDSPL2, TNKS, BRD9, MRPL32, FBXL16, ZW10, BLVRB, RTN2, BMAL2, TLR4, GPR108, MCL1, MEGF8, DCAF6, C19orf47, STYXL1, EIF3C, HBS1L, POLE2, RNPS1, FBXL8, DTNBP1, QTRT2, CCDC69, TAF5, EIF2AK3, SENP3, PSMG3, FRAT1, CSRNP2, GRM8, SEC14L1, SELENOI, GTF2H2, PRPF19, BLACAT1, CENPX, SPDYE6, TFDP1, MR1, WWOX, LARP6, PI4K2A, MGAT4B, DCAF16, GOLGB1, TP53AIP1, PTGDS, CDC34, PNPO, ACP1, GARNL3, SLAMF7, BMS1, SSBP3, C2CD2, CENPP, CENPM, SLC25A11, SUPV3L1, GRHL1, XRCC2, SRPRA, MRPS5, KYAT1, ATP8A2, ZNF207, SH2B3, RABEPK, ADPRHL1, E2F4, TCOF1, BICRA, CYP27C1, WDR12, TNFSF12, TFAM, TMEM8B, ZNF79, TRMT5, DHX36, SPON1, DCP2, STON1, KNOP1, EMC7, IFT20, HAUS5, CALD1, NDUFAF5, PRMT7, CHMP1B, PLCXD2, ACOT8, BLTP1, PSMC4, SIGLEC15, TMEM18, ERO1B, PSMC5, GRAMD1A, B3GALT4, PLSCR4, ATM, ITPKC, DDX55, BRIP1, PLD1, SLIT3, BLM, FOXL1, LMO1, GCH1, CTU2, ICOSLG, MARVELD1, NLE1, TMEM14A, SRRM1, CDH3, ACAD10, NUP54, IARS1, SLC25A5, RRN3, NOTCH4, TSEN34, MTMR2, NPIPB9, RRM2, PIM1, AMER1, EIF4E, DUSP18, ME3, BTF3L4, CD9, ACAD9, PASK, SPEG, HSP90AB1, FKBP1A, ARHGAP27, TTF1, MIEF1, NTNG2, LRFN3, ITM2C, SORBS1, WBP2, TSPAN15, MAP4K4, ALYREF, TBP, OXNAD1, SRGAP2C, EDEM2, LDLRAD2, CASS4, CSTF2T, GRB10, HSCB, KRCC1, C5orf22, NECAP1, CPE, TMEM268, VAT1, RPP30, NUAK2, ZNF627, LMO2, MSTO1, C22orf23, ARID3A, ERCC5, AKAP13, HOXC6, MCIDAS, FLOT1, PIKFYVE, TPGS1, CHST7, TMX2, DOCK9, NOM1, CRCP, TREX1, NGEF, GPRC5C, METTL5, PORCN, TMEM131, SF3B5, PCDHA8, VBP1, ODAD1, GNE, BLCAP, TOP3A, ZBTB42, L3MBTL2, SERINC2, PTGES3L-AARSD1, TBC1D19, RUVBL2, SH3PXD2A, RPL38, CUL1, MID1, TBC1D12, ATP5F1B, RIMS2, HSPA12B, SCNN1D, CRACR2B, SLC35B3, SERPINB5, DHX35, CLDN24, AMZ2, DSTN, AMMECR1, UCK2, TIMM17A, NUDT14, PQBP1, MARCKS, SDCBP, COPG2, TIGD6, PTPRE, REPS1, RGS9, FOXL2, PRR3, DSCC1, JADE1, RGS4, BTBD2, CD34, FSBP, CAMKMT, VSIG2, UBALD1, ARL14EPL, MRPL1, ZNF821, RNASEH2B, TTF2, MARK4, KPNB1, STEEP1, PTPRU, CCT5, RETSAT, TIE1, POLA1, E2F8, CWC27, AFF4, SPSB3, KPNA3, CCDC12, TM4SF18, GPX1, EML4, ZC3H8, LDHB, CCDC154, PPT1, PARP3, GTF2I, AKAP1, HNRNPF, TREM1, SNX15, MFN2, ARPC1B, ZNF425, GNS, METTL2A, PFDN1, IFRD2, NTAQ1, SLC25A12, ESPN, UBE2E3, DHRS7, DONSON, UCHL5, DNAAF9, COL13A1, SLC7A6, CARD16, SNCAIP, POLR1A, FANCG, TIMM13, HDDC2, NAPSA, GID4, ANAPC5, LRATD2, HS1BP3, HBA1, MUC1, WDR26, NLGN2, TOMM6, ABCA12, KLF13, NUP50, SNRPB2, HDAC4, HSD17B11, IL17RD, SDHB, DDX42, PFAS, KCNC4, CHST12, EFNB2, MRPL46, AGAP2, METRNL, LSM10, IL11, FTL, ATP6V0A2, SGCB, H3C6, CNOT9, PRRT4, IPO9, CAD, RBIS, SERTAD1, GUCY1B1, CPNE2, BRWD1, LOXL4, ADAMTSL4, ISOC1, MGST2, KCTD5, SFSWAP, RPAIN, YWHAE, PLEKHA4, RBBP4, TUBGCP3, MUC13, TFDP2, UBXN6, MIOS, AZIN1, FXYD6-FXYD2, LYSMD3, MFNG, CSTB, LRRC40, TMEM97, SAPCD1, CDC7, PHLDB3, ZFTA, RPL32, LAMA5, STX1A, KICS2, PRP4K, PLPBP, BCL7A, RPL19, COL6A1, ZNF584, SHMT2, ATAD3B, IGSF3, ITPR2, PHYHIP, NAA25, PAXIP1, TMEM187, AARSD1, SERINC1, HSPBP1, DDX18, TG, LRRC8B, ADAM17, CCDC137, POLDIP2, PTP4A1, NFRKB, C17orf75, TUBA1B, RRAGC, NMRK1, SHROOM4, SNRPD3, ARHGEF38, XYLT2, KNTC1, DHRS11, HEXIM1, WFDC10B, TRNP1, CACUL1, SET, LBHD1, APTX, HEATR1, SPDYE2B, IQCB1, SFXN1, PFKM, H3C8, ABCC4, PCDHA12, NDC1, GGA2, IFNAR1, UNC119, RPL14, CSNK2A1, GLO1, RMDN3, FCHSD1, FGD4, PSMD7, MYOF, FADS1, USP39, FAM228B, MAT2A, SRSF3, SCML1, RANBP3, OLA1, PTPRK, MRPL30, DUSP2, SRPK3, FSCN1, VCPIP1, PERP, ADNP2, PSMC6, ADAMTS5, DSE, SKP2, SNRNP25, HES1, COL4A4, VKORC1L1, JDP2, WBP11, AMOTL1, RIOK3, IDUA, HYPK, IFT140, CHML, GABRA3, RECK, MOB3C, HSPA4, PSAT1, CCDC85C, GCC2, ALG5, P2RX4, TSLIG1, ADAMTSL5, PSD3, RPF2, TMEM65, PGAM5, POLA2, FANCD2, IL17RE, DICER1, NEUROG2, HPF1, APEX1, BOP1, BCAR1, ARHGEF18, ERF, PTEN, XRCC3, ARHGAP24, WNT7A, FANCC, PTGS2, LYRM7, DNASE1L1, PRRT1, TADA1, SLC25A19, SGTA, HAUS8, TRIM14, ADCY3, LTBP3, TAF1B, VTA1, HMGCL, COL5A1, RPS14, CCDC186, LIG3, ACAT2, EIF3CL, DGCR8, MANSC1, ZNF219, SPRY4, HOMEZ, TTC3, TRIM8, CDK15, NOP9, ARHGAP6, GRIN2D, SLC67A1, HSPB8, PKP3, ERVK3-1, MATK, TMEM14B, TCEAL8, RCHY1, DNAJC6, NUP42, HOATZ, POLR3G, AKR1C2, ZBTB20, IFITM10, NGDN, KCNK1, TGM4, S1PR4, AGRN, PRDM8, WDSUB1, VASN, SECISBP2L, TIGD2, ACTR5, TIMM50, DLST, H3-3B, SERTAD4, CTSC, CDC42BPG, SMIM29, NUP205, RAB8A, PROX2, FLVCR1, ANAPC7, GSN, H4C5, TGFB1I1, TRADD, TMEM219, KLHL18, SCHIP1, GSTO2, GAREM1, GTF3C4, CD37, SLC4A11, ECE1, EIF4A3, FAM3A, C12orf43, APOO, UBXN7, CABP1, SWT1, STON1-GTF2A1L, KLHL3, NSUN6, CCDC169, PCSK4, SYNCRIP, GFER, NDUFB9, PCDHA6, MLX, MOV10L1, SRGAP3, CEACAM1, DCUN1D3, FAM171A1, CYC1, NEU1, GAL3ST1, FARSA, USP35, LHFPL2, CD274, UTP20, CXCR4, MTBP, EIF6, MEI1, HOOK2, AASDHPPT, PSMB7, NPC1, COL4A5, APOL1, XPO4, BZW2, PYCR3, TRAM1, EIF5B, U2AF2, JUN, SWI5, ATP5PB, ADGRG6, ARFGAP2, ZNF697, MPHOSPH10, PACRGL, N4BP2L1, UQCC4, CHAC2, DCLRE1A, STRAP, AIRIM, PRMT5, RTN4RL2, CHAMP1, FAM171B, PHF14, EIF3B, FRMD8, CPA4, RABGGTB, LPCAT2, S100A13, CBX4, RAB4B, LIMS1, ZBTB24, PCLAF, MBTPS1, NUP85, POPDC1, CERT1, APLF, NUP35, RHBDL1, REV3L, GAR1, STOML1, NUCB1, ICA1L, KLHDC2, SDCBP2, ACADVL, TOM1, SIX4, MTERF3, FASTKD2, CYS1, MDGA1, KLLN, ZFP91, PCNA, PMF1, ZNF25, PSORS1C2, PKP2, RIGI, RAB6A, SLC17A5, RSL1D1, LAT, SEMA6B, ZCCHC4, CENPO, PSMD1, EXOC6, RPL5, LHX1, HES7, ATAD2, PDF, ENTREP1, TRMT11, MLH1, NUP153, EFTUD2, NCAPD3, COL16A1, CCDC127, GAS2L1, SUV39H1, APP, PATJ, RTEL1, C14orf132, ASH2L, CPSF7, TFAP2C, HSPE1, INPP5J, C17orf67, TIMM9, TJP3, MMS22L, SHANK3, RBM28, SEMA5A, REP15, TMEM127, FGF11, BMP4, RRBP1, MRPS7, BRI3BP, GNG2, NOC2L, NUDT18, SUMF1, RIOX2, OGFOD1, MFSD1, PPP1CC, HFE, REST, CDC42EP5, FANCE, RCSD1, CCDC92, CFAP96, KLHL5, GRPEL1, HMGXB4, SEMA3E, PDIK1L, TARBP1, PLEKHM1, ZKSCAN1, ETHE1, HMCES, OGFR, PYCR2, MRPS25, HARS1, VPS4A, LIMS3, GPS2, METTL27, DDX24, ME2, EIF3J, GOLM2, BORCS7, MAK16, HDAC2, FAM216A, RXYLT1, CDRT4, AAMDC, PPWD1, FOXA2, PPTC7, PPP2R2C, TMT1A, PCDHA9, DHFR, CAPS, TIMELESS, USP16, TXNRD3, EIF5AL1, RRP8, IQSEC2, ALKBH3, ADAP1, HS6ST3, MED25, PARP2, PVR, IRAK2, SSTR5, HMBS, FUBP1, EGF, MST1R, KBTBD11, SMARCD1, ANK1, BCKDHB, HIPK3, DERA, KRT85, TUBG1, BBIP1, YAP1, SIRPD, ZDBF2, MED12L, SRRT, PADI1, HNRNPL, PPP1R12C, FUS, MRRF, ZMPSTE24, RPL35, PSPN, TMEM51, TOMM34, MFSD2A, KDR, PHETA1, LRSAM1, LARP1, CA5B, ANTXRL, CYB5B, GPR63, ERCC8, KLHL23, HAUS7, PCDHA13, TEAD4, A4GALT, REEP6, GMPPA, TMEM59, PITHD1, EIF4A1, NOAZFP, MARCKSL1, POLE, EDNRA, FEN1, SART1, SUCLG1, SMC3, SDCCAG8, ABT1, RNF128, MRPS15, ITGA1, GTF3C6, LZTS2, TBC1D30, MYBL2, MTCL3, ZNF639, NUMB, PIK3C2B, ZNG1A, BCL2, PTCD2, CRYZ, PSMA5, SPRY2, HSPE1-MOB4, DRG2, FRAS1, EIF3D, MCM8, CDK5, SCFD2, PITPNB, CALML4, WDR45, TRPM4, C8orf82, ZER1, ACSBG1, BCCIP, ANKRD18B, FNIP1, DNAAF3, MRPL2, RFT1, EYA1, TTC13, SMC1A, KANTR, FANCL, POFUT1, TCEA2, DUS2, SIMC1, FBXL19, LBX2, MRPL42, PANK1, NTHL1, NOL4L, DCBLD1, GATA6, TIGD1, SFXN4, NELFE, PIM3, ZNF346, PRMT6, JUND, RPL37, RTL8C, CDA, KLHDC4, PSAP, EVPL, HGH1, FAM209A, ZC3H15, DDX31, DCAF4, TPST1, PCDHA5, DNA2, ASF1B, PLK3, VPS8, RPA3, OXA1L, RAD54B, SLC22A15, ITGA10, NFX1, USO1, CDCA7L, MAN1A1, EPAS1, ANKRD61, DTD2, NCR3LG1, ZNRF1, ARHGAP5, ACSF2, ATP5MC1, TFB2M, SOCS1, SURF2, CENPQ, GJC1, NADSYN1, PCDHAC2, PCDHA3, BTD, UBE2Q2, ZNF358, VCAN, CLEC18B, BLMH, CXXC4, TENM4, AQP3, MARCHF9, DNAAF11, SLC44A2, PRG2, JARID2, BANF1, TIMP3, SEPHS1, SNX30, VPS13C, PNPLA2, ZNF26, FRG1, FZD7, GJA3, NME1, NEO1, SLC35E3, TP53I3, CT45A2, RPL6, AKAP17A, FLI1, PRDX3, ZIC5, MAP3K21, ROGDI, SENP1, H3C4, RNF14, PCDHB2, NBEA, BLTP3A, PHF19, NOB1, ANKRD39, TMEM182, ARMC8, CORO1C, UBL4A, ORC6, GPR55, LILRB3, ZNF792, CEBPB, RABGAP1, CREG2, TSEN2, PXDN, ZBTB10, SNRPG, PMPCA, MRPS18A, RYR3, STK17B, TM7SF2, GOT2, CCDC138, KCNK3, ARRB2, BAZ2B, SIRT4, MAFB, SLC52A1, RPS16, POLR1G, ERLIN1, ENOSF1, ZSWIM6, ANGPTL6, CASTOR1, PPP1R8, KRT3, GREB1, CATSPERE, RAP1GAP2, IDH3B, SMIM10, SLC35D4, EMILIN3, SHLD3, ZWINT, CFLAR, SLC45A3, ERBB2, UROD, SLC27A1, DENND11, AADAT, PSMD3, PIGL, CLEC11A, NELFCD, PRKAR1A, PLD3, ZC3H11A, IQCC, TRIM4, ZNRF3, SAXO2, EEF1E1, MAFK, MNMIP1, SNX3, TNF, MAF, LSMEM2, ACD, CCDC88B, SECTM1, NASP, NME3, HSPG2, RABL2B, GPD2, TTI1, MTIF2, RGS17, TRIM38, NUP214, PPM1N, TMEM107, DEDD2, SEMA3C, MTPAP, UBN2, DPH7, SBF1, IDH3A, ALMS1, MLXIP, ZYG11A, RNF43, TIMM8A, PMAIP1, ATAD5, RPL35A, IFI6, ERCC6, SLC38A10, MMP11, ZNF641, ABLIM1, PPIC, WHRN, SPACA9, SLC26A1, OAS3, CSF1R, DNAJC7, PIK3R2, COA6, TRA2B, FERMT1, FZD2, MRM2, HOOK3, TNFRSF13C, PBDC1, ERCC1, TTYH3, CCPG1, BIRC3

Column: PATH-259-318-s001.xlsx-Sheet1_-_common_genes_to_all_GO-Gene
Caption: plus hypoxia condition, compared with untreated normoxic controls (Figure 1A–C and supplementary material, Figure **S2**)  Table S2. Gene set enrichment analysis and gene ontology terms related to vascular function after olaparib and hypoxia  Click here for additional data file
Genes (140): PTEN, HSPB1, TGFBR2, ICAM1, ACTA2, FYN, RRAS, BTG1, SASH1, ARHGAP22, FBXW7, LAMA5, NOX5, FOXF1, LOXL2, FMNL3, MDM2, ERRFI1, ADM, RASA1, EIF2AK3, VASH1, PTPRB, KDM6B, CD34, COL5A1, GLI3, ACVR2B, ADAM8, SRPX2, PRDM1, TNFSF12, RECK, TGFBR1, IL1A, F11R, ANPEP, TYMP, PLCD1, COL1A1, HEY1, RORA, PTPRS, NDNF, CYFIP2, ELK3, RHOJ, SPHK2, FOXO1, E2F7, JUNB, VEGFC, MEGF8, ITGB3, MMP14, PIK3R2, SHB, NOTCH1, F2RL1, BCAR1, RUNX1, BAX, SOX4, PLAU, ROBO4, ANG, NRP1, GPI, BMPR2, WNT7A, GPX1, SMAD7, PDGFA, PGF, IL1B, TBX3, NEDD4, LRP1, EYA1, LOX, TMEM204, PDGFB, PDPN, EPAS1, ENG, GATA6, CUL7, CYBA, VEGFA, PLCD3, EPHB4, ACVR1, MYO1E, NOTCH4, CSPG4, HEG1, EDNRA, RICTOR, SH2D2A, PECAM1, ARHGAP24, KDR, ITGAV, SEMA3C, NCF2, WNT5A, ITGB8, TSPAN12, JUN, MAPK13, PNPLA6, HES1, TNF, ANGPTL6, NRG1, PIK3CA, MAP2K1, MAPK11, HSPG2, RHOB, TIE1, FOXH1, ANGPTL4, SRC, RBPJ, EGF, MYADM, NRP2, VEGFB, CDH5, BMP4, AMOTL1, ACVRL1, STC1, RAP2B, PLXNB3, SEMA5A, CAV1, TBXA2R, ITGA5

Column: PATH-259-318-s001.xlsx-GO_0001944-GO_VASCULATURE_DEVELOPMENT
Genes (327): PDCD6, FAP, ZFPM2, E2F7, PIK3CA, ZFAND5, NAA15, TBX20, NOTCH1, FOXF1, SEMA5A, NEDD4, ERAP1, CD34, MAPK1, VEZF1, SOX4, EDNRA, DDIT3, GPX1, E2F8, B4GALT1, ACVRL1, PPP3CB, ACTA2, LOXL1, PTK2, HEY1, TGFBR1, COL4A2, WNT7B, PRCP, RAPGEF2, LOX, EPHA1, RBPJ, MEGF8, EFNB2, ANG, LOXL2, KLF5, NR4A1, HSPG2, PDGFB, TBX2, BMPER, WNT7A, BMP4, PTK2B, LAMA5, IL18, SAT1, LEPR, APOLD1, ZFP36L1, PDGFRB, AHR, EGFL7, MIB1, TIE1, EPAS1, SGCB, FGF1, GJA1, UBP1, TIPARP, PKD2, DYNC2H1, COL4A1, CDC42, SH2D2A, NR2F2, PTK7, FGF2, NDNF, DCTN5, SEMA3C, UNC5B, PDPN, COL18A1, LRP5, FOXC1, EGF, ANGPTL6, TNFSF12, TMED2, TGFBI, ARHGAP24, SRPX2, PDCD10, EPHB2, MMP2, FOXO1, GATA6, MAP3K3, JUN, MFGE8, PLCD1, TGFB2, ENG, PRICKLE1, HOXA7, ECM1, PSEN1, ARID1A, ROM1, SMAD6, PRKCA, SERPINE1, TGFBR2, SEMA3E, PRKD2, ERRFI1, SEC24B, HS6ST1, KRIT1, GBX2, WARS2, NF1, FZD8, NSDHL, SOS1, PARVA, LEF1, NRP1, MMP14, ANXA2, CCM2, WARS1, SOX17, ELK3, HOXB3, PLCD3, TNFRSF12A, FBXW7, ITGB1, SRPK2, NDST1, LIF, ARHGAP22, HMOX1, WASF2, COL1A1, ANGPTL4, HES1, MAP2K1, HEG1, TSPAN12, NOX5, ADAM15, BAK1, ITGA5, PRDM1, TMEM204, TYMP, PDGFA, PLAU, DHCR7, FGF18, ZMIZ1, ECSCR, SHC1, C1GALT1, SOCS3, CTNNB1, STK4, MEF2C, ADAM8, THBS1, MYO1E, ANKRD17, ITGB1BP1, RHOB, SETD2, HPSE, LRP1, ANGPT1, SIX1, IMMP2L, PIK3CB, PECAM1, SHB, PNPLA6, RAPGEF3, PIK3CG, STK11, SMAD7, MMRN2, ROBO4, ACVR1, HTATIP2, AGGF1, S1PR1, MYLK, GJC1, GLI3, COL8A1, PRKD1, MDM2, EPHA2, RIC8A, FZD4, OVOL2, SGPL1, CDH2, GPR4, PTPRB, SPHK1, PAX6, CRKL, CCBE1, PTGER4, KDR, FBXW8, NUCLEOLIN, RBM15, CSPG4, FN1, ANP32B, CUL7, JUNB, SIRT1, PLXND1, RHOJ, TBX3, FOXH1, EIF2AK3, MAPK14, ETS1, TAB1, GPI, EPC1, PDCL3, JAG1, FLVCR1, HOXA3, CLIC4, FMNL3, VEGFB, RECK, EDN1, B9D1, HIF1A, NUS1, RAPGEF1, MEIS1, AKT1, DNM2, NOTCH4, ANPEP, JMJD6, RORA, DAB2IP, ID1, VAV2, SUFU, STRA6, SRF, NPRL3, RASA1, CAV1, FZD5, HAS2, EPHB4, AP2B1, ITGB8, VEGFC, ADAMTS6, CIB1, CHD7, GLMN, ATP7A, PRKX, WT1, ZC3H12A, TNFAIP2, FOSL1, ADM, TCF7L2, SPHK2, HDAC7, PAXIP1, HHEX, ITGB3, ESM1, VEGFA, POFUT1, CDH5, PCSK5, MYH9, BMPR2, MED1, EYA1, ROBO1, JAM3, ADIPOR2, XBP1, PKNOX1, BAX, MMP19, BCAS3, LTBP1, EPHB1, GNA13, VASH1, SLC12A6, PTPN14, NRP2, COL5A1, PTEN, SLIT2, MYH10, YAP1, HOXA1, ITGAV, LUZP1, NKX3-1, SNX17, EGR1, ACVR2B, AAMP, QKI, GPLD1, FGFR1, PKD1, AIMP1, PGF

Column: PATH-259-318-s001.xlsx-GO_0001944-Unnamed_2
Genes (307): STRA6, MEIS1, ZFAND5, CAV1, DAB2IP, RAPGEF2, QKI, FOXH1, ANGPTL6, CTNNB1, GNA13, PDGFRB, VEZF1, SPHK2, ID1, BAX, PDCD10, MAPK14, AHR, TBX3, JUNB, OVOL2, PAX6, COL5A1, MMP2, LOX, HS6ST1, TNFRSF12A, ADAM15, CDC42, HAS2, GBX2, JAG1, HTATIP2, ANKRD17, TIE1, COL8A1, FZD5, CD34, PKD2, UBP1, THBS1, RECK, RAPGEF1, CDH2, PLCD1, TNFAIP2, NSDHL, PDGFA, NOX5, ZFP36L1, FZD8, ARHGAP24, TIPARP, SEMA5A, HOXA1, ANXA2, ANPEP, FMNL3, CHD7, HSPG2, GPLD1, DHCR7, SOX4, VEGFB, UNC5B, RASA1, FGFR1, SHB, PIK3CG, EGR1, MAPK1, EPC1, SNX17, SHC1, ITGB8, RBM15, GATA6, HEG1, CCBE1, KDR, ITGAV, SPHK1, PGF, EFNB2, CIB1, ADM, GPI, EGF, NR2F2, NOTCH4, ROM1, BMP4, B4GALT1, ACTA2, LUZP1, YAP1, PIK3CA, ANP32B, SIRT1, FN1, WNT7A, JUN, PDPN, SGPL1, GLI3, LAMA5, NR4A1, ARHGAP22, PRKCA, KRIT1, PKNOX1, MMRN2, SMAD6, RHOB, EGFL7, WARS2, C1GALT1, LRP1, LEPR, PRKX, PTEN, EPHA2, SLIT2, KLF5, STK4, HMOX1, E2F8, WARS1, NEDD4, MYH9, CUL7, ESM1, SEMA3C, RHOJ, HOXA3, PTPRB, DNM2, CDH5, XBP1, SOCS3, ADIPOR2, APOLD1, JAM3, HES1, EPHA1, NRP1, WASF2, ITGA5, AKT1, NKX3-1, MAP3K3, EPHB2, SOX17, ARID1A, E2F7, ANGPT1, EPAS1, PRKD1, IL18, ADAM8, EPHB1, ACVR1, EDN1, ITGB1, NOTCH1, ROBO4, EYA1, WT1, MIB1, BAK1, PCSK5, PRICKLE1, ZC3H12A, CRKL, SMAD7, FOXC1, PECAM1, SERPINE1, SAT1, MDM2, AAMP, AP2B1, LRP5, BMPER, GJC1, ACVR2B, PDGFB, SEC24B, TGFBR2, PTPN14, HOXB3, ZFPM2, MEGF8, PDCD6, SH2D2A, MYO1E, ANG, BMPR2, MYH10, TGFB2, PIK3CB, PLAU, LIF, PLXND1, TSPAN12, TGFBI, TBX20, ITGB1BP1, ERRFI1, DYNC2H1, FOSL1, MFGE8, FOXF1, LOXL1, SEMA3E, SOS1, GJA1, EPHB4, GLMN, SRPK2, LOXL2, PDCL3, WNT7B, MMP19, COL4A2, SGCB, MYLK, RAPGEF3, NDST1, HEY1, PKD1, MMP14, LEF1, DCTN5, NF1, ADAMTS6, ITGB3, TNFSF12, COL18A1, TGFBR1, HIF1A, FZD4, COL4A1, LTBP1, PSEN1, NRP2, COL1A1, ANGPTL4, CLIC4, PAXIP1, PTGER4, AGGF1, RORA, PRKD2, ATP7A, PPP3CB, PRCP, PLCD3, RIC8A, SIX1, STK11, CSPG4, ACVRL1, PTK2B, IMMP2L, MEF2C, SRF, CCM2, VASH1, POFUT1, ENG, GPR4, PARVA, TBX2, ETS1, NUCLEOLIN, GPX1, FBXW7, SUFU, HPSE, SETD2, FAP, TMED2, EIF2AK3, PTK7, SRPX2, PRDM1, FBXW8, EDNRA, ROBO1, ECM1, FGF18, PNPLA6, PTK2, TCF7L2, FGF2, VEGFC, DDIT3, BCAS3, VAV2, SLC12A6, HOXA7, ELK3, MAP2K1, FGF1, HHEX

Column: PATH-259-318-s001.xlsx-GO_1904018-GO_POSITIVE_REGULATION_OF_VASCULATURE_DEVELOPMENT
Genes (77): HIF1AN, CIB1, VEGFC, HDAC7, SPHK1, HMGB1, WNT5A, F3, EPHA1, ANGPTL4, HIPK1, C3AR1, PTK2B, SERPINE1, CD34, PLCG1, JAK1, ZC3H12A, ECM1, HIF1A, AGGF1, HSPB1, GATA6, ITGB2, HDAC9, PDCL3, HMOX1, ISL1, RRAS, RUNX1, ACVRL1, SERPINB7, KDR, RHOB, ANXA3, CCBE1, RAP1A, DDAH1, C5, CTH, SEMA5A, IL1A, ADM, EGR1, FGF1, RAPGEF3, PDGFD, MTDH, PRKD1, ITGA5, TBXA2R, TNFSF12, BTG1, TGFBR2, FGF2, BRCA1, TWIST1, ERAP1, RAPGEF2, SASH1, SIRT1, GATA2, IL1B, ETS1, HIPK2, PRKD2, PDCD6, UTS2, VEGFB, ALOX12, THBS1, ENG, PGF, PRKCA, SRPX2, VEGFA, PDGFB

Column: PATH-259-318-s001.xlsx-GO_1904018-Unnamed_2
Genes (74): PRKD1, PGF, RHOB, VEGFB, KDR, ADM, SEMA5A, IL1B, SRPX2, ENG, PRKCA, SASH1, TGFBR2, HIPK2, RRAS, GATA2, F3, GATA6, HIPK1, FGF2, JAK1, ANXA3, ITGB2, TNFSF12, RUNX1, HSPB1, PDCD6, BRCA1, CIB1, ALOX12, RAPGEF2, FGF1, ANGPTL4, TWIST1, PLCG1, RAP1A, EPHA1, HIF1A, IL1A, ACVRL1, HMGB1, PDGFB, RAPGEF3, ECM1, MTDH, SIRT1, ETS1, WNT5A, UTS2, HMOX1, CD34, PDCL3, PDGFD, AGGF1, C5, DDAH1, HIF1AN, SERPINE1, CTH, EGR1, CCBE1, PRKD2, SPHK1, VEGFC, ITGA5, BTG1, PTK2B, ZC3H12A, SERPINB7, C3AR1, THBS1, TBXA2R, ISL1, HDAC9

Column: PATH-259-318-s001.xlsx-GO_0048010-GO_VASCULAR_ENDOTHELIAL_GROWTH_FACTOR_RECEPTOR_SIGNALING_PATHWAY
Genes (61): NCK1, FYN, RHOA, BMPR2, ACTB, VAV2, ITGB3, AXL, PDCD6, DAB2IP, ELMO2, PXN, DOCK1, PRKD1, MAPKAPK3, PRKD2, MAPK11, NRP1, CDC42, PAK2, PIK3R1, MAPK14, RAC1, BCAR1, HSP90AA1, ITGAV, SRC, VEGFA, PIK3CB, WASF2, PIK3CA, BRK1, CRK, PTK2, KDR, NCF2, PGF, BAIAP2, NCKAP1, ROCK2, CYFIP1, MAPKAPK2, VEGFC, HSPB1, PIK3R2, SH2D2A, ACTG1, VEGFB, PTK2B, ABI1, ROCK1, NCKAP1L, MAPK12, NRP2, SHB, CYFIP2, XBP1, NCK2, MAPK13, CYBA, FOXC1

Column: PATH-259-318-s001.xlsx-GO_0048010-Unnamed_2
Genes (59): ROCK2, VAV2, MAPK12, ACTB, AXL, KDR, ROCK1, PIK3R1, WASF2, NCK2, PTK2B, DAB2IP, PDCD6, HSPB1, NRP1, DOCK1, CDC42, MAPK13, XBP1, ELMO2, PIK3CA, BCAR1, VEGFC, BAIAP2, FYN, MAPK14, NCF2, RHOA, ITGB3, RAC1, NCKAP1L, PTK2, CYFIP2, VEGFB, CRK, SH2D2A, CYBA, PRKD1, CYFIP1, HSP90AA1, MAPKAPK2, NCK1, FOXC1, PIK3R2, ABI1, ACTG1, SRC, PAK2, ITGAV, PRKD2, PXN, SHB, BMPR2, PGF, PIK3CB, NCKAP1, MAPK11, NRP2, MAPKAPK3

Column: PATH-259-318-s001.xlsx-GO_0048514-GO_BLOOD_VESSEL_MORPHOGENESIS
Genes (246): LEPR, HOXA7, BCAS3, KDR, TNFSF12, PARVA, ZMIZ1, AIMP1, HOXA3, ITGAV, ECM1, HHEX, STRA6, EPHA2, ACVR1, EPAS1, SEMA3E, MYO1E, ELK3, MEIS1, SRPK2, PDCD10, UBP1, PRCP, ESM1, TSPAN12, THBS1, WARS1, CDH2, NPRL3, FOXC1, HS6ST1, ARHGAP22, CTNNB1, POFUT1, LOXL2, NOTCH1, NF1, SOX17, CD34, TGFB2, COL4A1, FZD8, TIE1, EIF2AK3, GJA1, SGPL1, CSPG4, PLCD1, PTGER4, NOTCH4, GLMN, SEC24B, QKI, B4GALT1, FGFR1, CIB1, PRKX, PLAU, GJC1, EYA1, S1PR1, YAP1, ROBO1, E2F8, ROBO4, TIPARP, RORA, COL4A2, CCM2, MYH9, BMPER, FOXF1, ITGB1BP1, PIK3CA, UNC5B, JUNB, TBX20, HOXB3, ANGPT1, MMP2, FZD4, ID1, SHB, VEGFC, ARHGAP24, SLC12A6, BAK1, EDN1, FZD5, BAX, VEGFA, PLCD3, JAG1, ANXA2, FGF18, PNPLA6, PIK3CG, ANGPTL6, SOX4, PTPRB, HTATIP2, CAV1, WT1, FAP, HDAC7, MED1, EDNRA, SAT1, LAMA5, HSPG2, PTEN, LRP1, ITGB3, HMOX1, AAMP, OVOL2, PIK3CB, PTK2B, PRDM1, LEF1, TGFBR2, HIF1A, SIRT1, KRIT1, WARS2, GBX2, JUN, ADAM15, FMNL3, CLIC4, VEZF1, COL18A1, VEGFB, CUL7, SRF, DAB2IP, RAPGEF3, STK4, RHOB, ERAP1, HEG1, NR2F2, C1GALT1, VASH1, ECSCR, RASA1, GPX1, HAS2, EFNB2, SERPINE1, RBM15, HEY1, NUS1, WASF2, WNT7B, MMP19, NRP1, GPR4, JMJD6, EPHB2, MYLK, TNFAIP2, WNT7A, ADIPOR2, MFGE8, HOXA1, NDNF, GPLD1, PLXND1, HPSE, NUCLEOLIN, RBPJ, PDGFA, MMRN2, ANPEP, NEDD4, VAV2, MMP14, SH2D2A, SHC1, NAA15, CHD7, EPHB4, PRKCA, COL8A1, IL18, PKD2, JAM3, EGFL7, ZC3H12A, PRKD2, NOX5, ENG, SRPX2, EGF, BMP4, TBX2, EPHB1, TNFRSF12A, FOXH1, SEMA5A, AGGF1, PDGFRB, GNA13, PGF, CCBE1, FGF2, ACVRL1, CDC42, ZFPM2, KLF5, EPHA1, SMAD7, PRKD1, SOS1, LRP5, TGFBI, FN1, ADM, SIX1, FGF1, MAPK14, PAXIP1, XBP1, PKNOX1, SETD2, TGFBR1, ANGPTL4, HES1, ITGA5, SLIT2, APOLD1, PTK2, NRP2, E2F7, NR4A1, ITGB1, GPI, ETS1, PDCD6, TYMP, ANG, ADAM8, PDCL3, ZFP36L1
